Paper: PMC10209342
Source: Rummagene, which extracts columns of genes from supplementary tables. Genes are given as human symbols even where the study used another organism, and not in the table's order.

Column: mmc22.xlsx-Sheet1-Unnamed_2
Caption: Supplemental Table S16
Genes (2065): AAAS, AACS, AAR2, AARS1, ABCB10, ABCB7, ABCB8, ABCC1, ABCD1, ABCD3, ABCE1, ABCF1, ABCF2, ABHD12, ABHD16A, ABHD6, ACACA, ACAD9, ACBD5, ACLY, ACO2, ACOT8, ACOT9, ACOX3, ACP2, ACSF3, ACSL3, ACSL4, ACTN1, ACTN4, ACTR10, ACTR2, ACTR3, ADAM10, ADAM15, ADAM17, ADAM9, ADAR, ADISSP, ADNP, ADPGK, AFF4, AFG3L2, AGL, AGO2, AGPAT1, AGPAT2, AGPAT5, AGPS, AGTRAP, AHCTF1, AHCY, AHNAK, AHNAK2, AHSA1, AIFM1, AIMP2, AKR1B1, AKR7A2, ALCAM, ALDH18A1, ALDH3A2, ALDOA, ALG1, ALG11, ALG2, ALG5, ALG9, ALPI, ALPL, AMPD2, ANAPC1, ANAPC2, ANAPC4, ANAPC5, ANKLE2, ANKRD28, ANO10, ANTXR1, ANXA1, ANXA5, ANXA6, AP1B1, AP1M1, AP2A1, AP2A2, AP2B1, AP2M1, AP2S1, AP3D1, AP3M1, AP3S1, AP4E1, AP4M1, AP5Z1, APEX1, API5, APLP2, APMAP, APP, APTX, AQR, ARCN1, ARF4, ARF5, ARFGEF1, ARFGEF2, ARHGAP17, ARID1B, ARID2, ARID5B, ARL1, ARL5B, ARL6IP1, ARL6IP5, ARL6IP6, ARL8B, ARLN, ARMC10, ARMC6, ARMH3, ARPC2, ASCC2, ASCC3, ASL, ASNS, ASPH, ASPM, ASS1, ATAD1, ATAD3A, ATG3, ATG9A, ATIC, ATL2, ATL3, ATM, ATN1, ATP13A1, ATP1A1, ATP1B1, ATP1B3, ATP2A2, ATP2B1, ATP2C1, ATP5F1A, ATP5F1B, ATP5MG, ATP5MK, ATP5PO, ATP6AP1, ATP6AP2, ATP6V1H, ATP7A, ATR, ATRIP, ATXN10, ATXN2, ATXN2L, AUP1, AURKB, AUTS2, AXIN1, AXIN2, AXL, B3GAT3, B4GALT1, B4GALT3, B4GALT4, B4GALT7, BAK1, BASP1, BAX, BAZ1B, BCAM, BCAP29, BCAP31, BCKDK, BCL2L1, BCLAF1, BIRC6, BKGD, BLMH, BMP2K, BMS1, BNIP1, BNIP2, BOP1, BPNT2, BPTF, BRAT1, BRCC3, BRD4, BRI3BP, BRIX1, BRPF1, BSG, BST2, BTAF1, BTN2A1, BUB1B, BYSL, BZW1, BZW2, C1GALT1C1, C1orf35, C5orf15, CA2, CACHD1, CACNA2D1, CAD, CADM1, CALML5, CALR, CAMK2D, CAMK2G, CAMLG, CAMSAP2, CAND1, CANT1, CANX, CAP1, CAPN1, CAPN2, CAPZA1, CARM1, CARNMT1, CARS2, CASK, CASP14, CASZ1, CAT, CAV1, CAV2, CBL, CBLL1, CBS, CBX4, CCAR1, CCAR2, CCDC47, CCDC50, CCDC85C, CCNC, CCNK, CCNL1, CCNT1, CCNT2, CCT2, CCT3, CCT4, CCT5, CCT6A, CCT7, CCT8, CD276, CD36, CD44, CD46, CD47, CD55, CD58, CD9, CDAN1, CDC20, CDC23, CDC37, CDC42, CDC42SE2, CDC50A, CDH2, CDK12, CDK2, CDKAL1, CDKN2A, CDSN, CEBPZ, CEMIP2, CENPI, CEP170, CEP72, CEPT1, CERS2, CERS6, CHAMP1, CHD1, CHD2, CHD3, CHD4, CHD8, CHERP, CHST3, CHTOP, CIP2A, CISD2, CITED2, CKAP4, CKAP5, CKB, CLASP1, CLASP2, CLCC1, CLEC16A, CLGN, CLIC1, CLINT1, CLK1, CLK3, CLK4, CLPTM1, CLPTM1L, CLTC, CLTCL1, CLU, CLUH, CMTM6, CMTR1, CMTR2, CNOT1, CNOT11, CNOT7, CNOT9, CNP, COA1, COG1, COG7, COLGALT1, COMT, COPA, COPB1, COPB2, COPG1, COPS3, COPZ1, CORO1C, COX18, COX4I1, COX6A1, CPD, CPEB4, CPM, CPS1, CPSF3, CPSF7, CPT1A, CREB5, CREBBP, CS, CSDE1, CSE1L, CSNK2A2, CSPG4, CSTA, CT83, CTBP1, CTCF, CTH, CTNNA1, CTNNAL1, CTNNB1, CTPS1, CTSC, CTSD, CUL1, CUL2, CUL4A, CUL4B, CUX1, CWC22, CXADR, CXCR4, CYB561D2, CYB5A, CYB5B, CYB5R3, CYBA, CYC1, CYCS, CYFIP1, CYFIP2, CYP20A1, CYP51A1, CYRIB, DAD1, DAG1, DARS1, DCAF1, DCAF13, DCAKD, DCD, DCPH1, DCPS, DCTN1, DDB1, DDB2, DDOST, DDRGK1, DDX1, DDX17, DDX18, DDX21, DDX23, DDX24, DDX27, DDX39B, DDX3X, DDX42, DDX5, DDX56, DDX60, DEGS1, DENND4C, DERL2, DGKE, DHCR24, DHCR7, DHRS7, DHRS7B, DHTKD1, DHX15, DHX29, DHX30, DHX36, DHX9, DIP2B, DKC1, DLD, DMXL1, DMXL2, DNAAF5, DNAJA1, DNAJB12, DNAJC1, DNAJC13, DNAJC25, DNAJC30, DNAJC5, DNMT1, DOCK1, DOCK11, DOCK5, DOCK7, DPH1, DPM1, DPP9, DPY19L1, DRG1, DRG2, DROSHA, DSC1, DSG1, DSG2, DSP, DST, DTNA, DTX3L, DUSP11, DVL3, DYM, DYNC1H1, DYNC1I2, DYNC1LI2, DYRK1A, EBNA1BP2, EBP, ECE1, EEA1, EEF1A2, EEF1D, EEF1G, EEF2, EEF2K, EFNA1, EFR3A, EFTUD2, EGFR, EHD1, EHD2, EIF2B2, EIF2B5, EIF3A, EIF3B, EIF3D, EIF3E, EIF3H, EIF3I, EIF3K, EIF3L, EIF3M, EIF4A1, EIF4A3, EIF4G1, EIF4G2, EIF5B, EIPR1, ELAC2, ELAVL1, ELMO2, ELMOD2, ELOA, ELOVL5, EMC1, EMC3, EMC4, EMC8, EMD, ENG, ENO1, EPB41L2, EPG5, EPHA7, EPHB2, EPHB4, EPHX1, EPM2AIP1, EPPK1, EPRS1, ERAP1, ERCC2, ERCC4, ERGIC1, ERGIC2, ERGIC3, ERLIN1, ERMP1, ERP44, ESPL1, ESYT1, ESYT2, EVI5, EXOC2, EXOC3, EXOC4, EXOC6, EXOC6B, EXOC8, EXOSC7, EXOSC9, EXT2, EZR, F11R, FADS1, FADS3, FAF2, FAM120A, FAM120B, FAM120C, FAM162A, FAM193A, FAM20B, FAM222B, FAM234A, FAM241A, FAM241B, FAM3A, FAM3C, FAM76B, FAM8A1, FANCA, FANCD2, FANCI, FAR1, FARP1, FARS2, FARSA, FARSB, FASN, FASTKD1, FASTKD2, FASTKD3, FASTKD4, FASTKD5, FAU, FBH1, FBL, FBRS, FBRSL1, FBXO11, FBXO21, FDFT1, FDPS, FGFRL1, FH, FHIP1A, FHOD1, FIRRM, FIZ1, FKBP4, FLNA, FLNB, FLOT1, FLOT2, FLVCR1, FLYWCH1, FMNL1, FMR1, FNDC3A, FNDC3B, FOCAD, FOXC2, FOXF2, FOXJ2, FOXJ3, FOXL2, FOXP1, FRYL, FSCN1, FTH1, FTSJ3, FUT8, G3BP1, G6PD, GALNT1, GALNT2, GALNT3, GALNT7, GALT, GANAB, GAPDH, GAPVD1, GART, GATA2, GATA6, GBE1, GBF1, GBP2, GCLC, GCN1, GDA, GDE1, GDI2, GDPD1, GDPD3, GEMIN4, GEMIN5, GEMIN8, GET4, GFPT1, GHDC, GHITM, GLE1, GLG1, GLI2, GLMN, GLT8D1, GLT8D2, GMPS, GNAI2, GNAI3, GNAS, GNE, GNL1, GNL3, GNPAT, GOLGA5, GOLGA7, GOLGB1, GOLIM4, GOLM1, GOLM2, GOLPH3, GOLT1B, GOPC, GOSR1, GOSR2, GOT2, GPAA1, GPAM, GPAT4, GPATCH8, GPC1, GPI, GPR180, GPS2, GPX8, GRAMD1A, GRK2, GRN, GRSF1, GRTP1, GSE1, GSPT1, GSTP1, GTF2A1, GTF2H4, GTF2I, GTF3C1, GTF3C3, GTF3C4, GTPBP4, GYS1, H1-10, H1-2, H1-5, H2AC6, H3-7, H4C1, H6PD, HACD1, HACD2, HACD3, HACL2, HADHA, HAGH, HAT1, HCFC1, HDAC1, HDAC2, HDAC7, HDLBP, HEATR1, HEATR3, HEATR5A, HEATR5B, HEATR6, HELLS, HELZ, HERC4, HERPUD1, HFE, HINT1, HINT3, HIP1R, HK1, HK2, HLA-A, HLA-B, HLA-C, HM13, HMOX2, HNRNPA2B1, HNRNPF, HNRNPK, HNRNPL, HNRNPM, HNRNPR, HNRNPU, HPRT1, HPS3, HS2ST1, HSD17B11, HSD17B12, HSD17B4, HSD17B7, HSDL1, HSP90AA1, HSP90AB1, HSP90B1, HSPA4, HSPA4L, HSPA5, HSPA8, HSPA9, HSPB1, HSPD1, HSPH1, HTT, HUWE1, HYCC1, HYOU1, IARS1, IARS2, ICMT, IDE, IDH1, IFIT5, IFITM3, IFRD2, IGF1R, IGF2BP2, IGF2R, IGSF8, ILF2, ILF3, IMMP2L, IMMT, IMP4, IMPDH2, INF2, INPP5K, INTS1, INTS11, INTS2, INTS3, INTS5, INTS7, IPO11, IPO13, IPO4, IPO5, IPO7, IPO8, IPO9, IQCB1, IQGAP1, IQGAP3, IQSEC1, IQSEC2, ITFG1, ITGA1, ITGA2, ITGA3, ITGA5, ITGA6, ITGAV, ITGB1, ITGB5, ITPR1, ITPR2, ITPR3, ITPRIP, IVD, JAGN1, JMJD1C, JPH1, JUP, KANSL1L, KANSL3, KARS1, KDM3B, KIAA0825, KIAA2013, KIF14, KIF20B, KIF5B, KIFAP3, KIRREL1, KLHL11, KMT2E, KNTC1, KPNA2, KPNB1, KPRP, KRT18, KTN1, KYNU, L1CAM, L3MBTL3, LAMP1, LAMP2, LAMTOR1, LANCL1, LARP1, LARS1, LARS2, LBR, LCLAT1, LDHA, LDHB, LDLR, LEMD2, LEMD3, LETM1, LETMD1, LGMN, LIMD1, LMAN1, LMAN2, LMAN2L, LMF1, LMNA, LMNB1, LNPEP, LONP1, LOX, LPCAT1, LPCAT2, LPCAT4, LPGAT1, LRBA, LRCH1, LRCH4, LRP8, LRPAP1, LRPPRC, LRRC41, LRRC59, LRRC8A, LSG1, LSS, LTA4H, LTAP1, LTN1, LUC7L2, LYSMD3, M6PR, MACF1, MACO1, MACROH2A1, MAD2L1, MAD2L2, MAFA, MAFB, MAGEA12, MAGEA3, MAGEA6, MAGED2, MAGOHB, MAGT1, MAN1A2, MAN1B1, MAN2A1, MANBAL, MAP3K1, MAP4, MAP4K4, MAPK1, MAPKAPK3, MAPRE2, MARCHF5, MARS2, MATR3, MAU2, MAVS, MAZ, MBOAT7, MCAM, MCAT, MCM2, MCM3, MCM4, MCM5, MCM6, MCM7, MCMBP, MCU, MCUB, MDH1, MDH2, MDN1, MEAK7, MECP2, MED16, MED20, MED23, MED24, MEPCE, MET, METTL17, MFF, MFN1, MFN2, MGA, MGAT1, MGAT2, MGAT4B, MGST1, MGST2, MIA2, MIA3, MICA, MIS12, MKI67, MLEC, MMS19, MMS22L, MNT, MOB2, MOGS, MON2, MORF4L1, MORF4L2, MOSPD2, MOV10, MPDU1, MPZL1, MRC2, MRE11, MRPL37, MRPS27, MRPS5, MRS2, MSH2, MSH6, MSN, MT-CO2, MTCH1, MTCH2, MTCL1, MTDH, MTHFD1, MTMR1, MTMR12, MTMR2, MTMR6, MTOR, MTPAP, MTREX, MTRR, MTX1, MYBBP1A, MYCBP2, MYG1, MYH9, MYO18A, MYO19, MYO1B, MYO1C, MYO1E, MYOF, NAA15, NAA25, NAA35, NAA40, NAMPT, NAP1L1, NARS1, NAT10, NAV1, NBEAL1, NBEAL2, NCAPD2, NCAPD3, NCAPG, NCAPG2, NCBP1, NCDN, NCEH1, NCKAP1, NCKIPSD, NCLN, NCOR2, NCSTN, NDC1, NDC80, NDUFA9, NDUFB3, NDUFB5, NDUFB6, NDUFB8, NDUFC2, NDUFS2, NDUFS6, NELFB, NEU3, NF1, NFIX, NFKB2, NFX1, NFXL1, NHS, NIBAN2, NIPA1, NIPBL, NKD1, NKD2, NLK, NNT, NOC2L, NOC3L, NOC4L, NOL11, NOL6, NOLC1, NOM1, NONO, NOP14, NOP2, NOP56, NOP58, NOP9, NOTCH2, NPC1, NPLOC4, NPM1, NPR3, NQO1, NR3C1, NR4A3, NRDC, NRDE2, NRM, NSDHL, NSF, NSRP1, NSUN2, NT5C2, NT5DC1, NT5DC2, NUCLEOLIN, NUDT19, NUDT21, NUFIP2, NUMA1, NUP107, NUP133, NUP155, NUP160, NUP188, NUP205, NUP210, NUP37, NUP43, NUP85, NUP93, NUP98, OCRL, ODR4, OFD1, OGA, OGDH, OGT, OMA1, ONECUT2, ORC2, ORC3, ORC4, ORC5, ORMDL1, OSBP, OSBPL10, OSBPL8, OSBPL9, OTUB1, OTULINL, OXA1L, OXCT1, P3H1, P4HA1, P4HB, P4HTM, PA2G4, PABPC4, PAFAH1B1, PAFAH1B3, PAICS, PAIP1, PAK1IP1, PAM, PAPOLA, PARL, PARP1, PARP12, PARP16, PARVA, PARVB, PATL1, PBXIP1, PC, PCBP1, PCID2, PCIF1, PCM1, PCNA, PCYOX1, PDCD11, PDCD4, PDCD6, PDCD6IP, PDE12, PDE1A, PDE3A, PDE8B, PDHB, PDIA3, PDIA4, PDIA6, PDLIM7, PDS5A, PDS5B, PDZD8, PEG10, PELP1, PES1, PEX10, PEX11B, PEX12, PEX13, PEX16, PEX26, PEX3, PFAS, PFKM, PFKP, PFN1, PGAP4, PGD, PGK1, PGM1, PGM2L1, PGM3, PGRMC1, PGRMC2, PHB1, PHB2, PHF3, PHF6, PHGDH, PHIP, PHKA1, PHKA2, PHKB, PHLDA1, PI4K2A, PI4KA, PICALM, PIGA, PIGG, PIGK, PIGO, PIGS, PIGT, PIK3C2A, PIK3R4, PITHD1, PITRM1, PKM, PKMYT1, PKN2, PKP2, PLAA, PLD1, PLD3, PLEC, PLK2, PLOD1, PLOD3, PLRG1, PLS3, PLXNB2, PMPCA, PNN, PNPLA6, PODXL, PODXL2, POF1B, POGZ, POLD1, POLE, POLR1A, POLR1B, POLR2A, POLR2B, POLRMT, POMGNT1, POMK, PON2, POP1, POR, POU3F1, POU3F2, PPIA, PPIB, PPID, PPM1J, PPP1CA, PPP1CC, PPP1R10, PPP2R1A, PPP2R5A, PPP2R5C, PPP2R5D, PPP2R5E, PPP3CA, PPP4C, PPP4R3A, PPP4R3B, PPP5C, PPP6R1, PPP6R2, PPP6R3, PRAF2, PRDX1, PRDX2, PRDX3, PRDX4, PRDX6, PREB, PRICKLE3, PRKAA1, PRKACB, PRKCD, PRKCI, PRKDC, PRMT5, PROCR, PRORP, PRP4K, PRPF19, PRPF38A, PRPF38B, PRPF40A, PRPF6, PRPF8, PRSS21, PSAT1, PSMA1, PSMA3, PSMA5, PSMA6, PSMB1, PSMC2, PSMD1, PSMD11, PSMD13, PSMD2, PSMD3, PSMD5, PSMD6, PSME2, PSME4, PTBP1, PTBP3, PTCD2, PTDSS1, PTDSS2, PTGES, PTGES2, PTGFRN, PTPN1, PTPN2, PTPN23, PTPRF, PTPRK, PTPRM, PTPRS, PTRH2, PUF60, PUM1, PUM3, PVR, PWP2, PXMP2, PYGL, QPCTL, QSOX2, QTRT2, RAB10, RAB11FIP5, RAB12, RAB13, RAB14, RAB18, RAB1A, RAB1B, RAB20, RAB21, RAB22A, RAB24, RAB27A, RAB2A, RAB30, RAB31, RAB32, RAB34, RAB35, RAB3A, RAB3D, RAB3GAP1, RAB3GAP2, RAB4A, RAB5A, RAB5B, RAB5C, RAB5IF, RAB6A, RAB7A, RAB8A, RAB8B, RAB9A, RABAC1, RABGAP1, RABGAP1L, RABGGTB, RACK1, RAD18, RAD50, RALGAPA1, RALGAPB, RAN, RANBP2, RANBP6, RARS1, RAVER1, RB1, RBAK, RBBP4, RBBP6, RBBP7, RBM12B, RBM15B, RBM27, RBM28, RBM33, RBM39, RBM7, RDH10, RDH11, RDX, REEP3, REEP4, REEP5, REEP6, RELCH, RELL1, REPIN1, RER1, RERE, RETREG3, RETSAT, RFC5, RFT1, RFX1, RGPD3, RHOA, RHOB, RHOBTB2, RHOBTB3, RHOG, RHOT2, RIC8A, RICTOR, RIF1, RIMOC1, RINT1, RLF, RMC1, RMND1, RMP64, RNF111, RNF123, RNF185, RNF213, RNF5, RNPEP, RNPS1, ROBO1, ROR2, RPAP1, RPAP2, RPL10, RPL10A, RPL11, RPL12, RPL13, RPL14, RPL15, RPL18, RPL18A, RPL19, RPL21, RPL22, RPL23A, RPL24, RPL27, RPL27A, RPL28, RPL29, RPL3, RPL32, RPL34, RPL35, RPL36, RPL37, RPL4, RPL5, RPL6, RPL7, RPL7A, RPL8, RPL9, RPN1, RPN2, RPP40, RPRD2, RPS13, RPS14, RPS15, RPS15A, RPS16, RPS18, RPS2, RPS20, RPS23, RPS24, RPS3, RPS3A, RPS4X, RPS5, RPS6, RPS6KA1, RPS6KA3, RPS6KA5, RPS7, RPS8, RPS9, RPSA, RPTOR, RPUSD4, RRAS, RRBP1, RRM1, RRN3, RRP1, RRP12, RRP1B, RSBN1, RSL1D1, RSPRY1, RTCB, RTN3, RTN4, RTTN, RUSF1, RUVBL1, S100A10, S100A11, S100A2, S100A4, S100A6, S100A7, S100A8, S100A9, SAAL1, SACM1L, SAFB, SAFB2, SAR1A, SARAF, SBF1, SCAMP1, SCAMP2, SCAMP3, SCARA3, SCARB1, SCARB2, SCCPDH, SCD, SCD5, SCFD2, SDAD1, SDC4, SDF2, SDF2L1, SDHA, SDHC, SEC11A, SEC13, SEC16A, SEC22B, SEC31A, SEC61B, SEC61G, SEC62, SEC63, SEL1L, SELENOI, SELENOK, SELENOS, SEMA3A, SENP1, SERBP1, SERPINH1, SESTD1, SETX, SF1, SF3A2, SF3A3, SF3B1, SF3B3, SF3B4, SFN, SFPQ, SFXN1, SFXN3, SFXN4, SGPL1, SGPP1, SGSH, SGSM3, SHMT1, SHMT2, SIL1, SIN3A, SIN3B, SIX1, SIX2, SKIC3, SKIDA1, SLC12A2, SLC12A4, SLC12A7, SLC16A1, SLC16A3, SLC1A5, SLC25A1, SLC25A11, SLC25A13, SLC25A17, SLC25A19, SLC25A3, SLC25A46, SLC25A5, SLC25A6, SLC27A2, SLC27A3, SLC27A4, SLC29A1, SLC2A1, SLC30A1, SLC30A5, SLC30A7, SLC30A9, SLC35B2, SLC35E1, SLC38A1, SLC38A2, SLC39A10, SLC39A14, SLC39A6, SLC39A7, SLC3A2, SLC4A2, SLC4A7, SLC67A1, SLC7A11, SLC7A5, SLF1, SMAD4, SMARCA4, SMARCA5, SMARCC1, SMARCC2, SMC3, SMC4, SMCHD1, SMG1, SMG5, SMIM13, SMPD2, SMPD4, SMS, SMU1, SNAP23, SND1, SNRNP200, SNRPD1, SOAT1, SOD1, SOD2, SORT1, SOWAHC, SOX17, SPAG9, SPART, SPCS1, SPCS2, SPCS3, SPRYD7, SPTAN1, SPTBN1, SPTBN2, SPTLC1, SPTLC2, SQLE, SQSTM1, SREBF1, SREBF2, SRM, SRP68, SRPRA, SRPRB, SRRM2, SSR1, SSR3, SSR4, SSRP1, ST7, STAG2, STAMBP, STAMBPL1, STAT1, STAT3, STIM1, STIM2, STING1, STIP1, STK10, STOM, STRIP1, STRIP2, STT3A, STT3B, STX10, STX12, STX16, STX18, STX3, STX4, STX5, STX6, STX7, STX8, STXBP1, SUMO1, SUMO2, SUMO3, SUN1, SUN2, SUPT16H, SUPV3L1, SURF4, SUSD5, SYMPK, SYNCRIP, SYNE1, SYNGAP1, SYVN1, TAF2, TAF6, TAF6L, TAGLN2, TALDO1, TANC2, TANGO6, TAOK2, TAOK3, TAP1, TAP2, TAPBP, TARBP1, TARS1, TARS2, TBC1D1, TBC1D10B, TBC1D12, TBC1D13, TBC1D14, TBC1D15, TBC1D17, TBC1D2, TBC1D20, TBC1D22A, TBC1D23, TBC1D2B, TBC1D31, TBC1D4, TBC1D5, TBC1D9B, TBCD, TBL2, TBL3, TBX1, TCF25, TCF3, TCOF1, TCP1, TDP1, TEAD1, TEAD3, TECR, TELO2, TENT4B, TES, TEX10, TEX2, TEX264, TEX30, TFAP2A, TFAP4, TFB2M, TFIP11, TFRC, TGM2, TGM3, TGOLN2, THADA, THAP12, THEM6, THOC1, THOC2, THOP1, THRAP3, TIMELESS, TIMM21, TIMM44, TIMM50, TIPRL, TJP1, TKT, TLE3, TLN1, TM9SF2, TM9SF3, TM9SF4, TMBIM6, TMCO1, TMCO6, TMED1, TMED10, TMED2, TMED4, TMED5, TMED9, TMEM106B, TMEM109, TMEM126B, TMEM131, TMEM132A, TMEM135, TMEM160, TMEM165, TMEM186, TMEM201, TMEM205, TMEM209, TMEM214, TMEM237, TMEM245, TMEM256, TMEM258, TMEM33, TMEM38B, TMEM41B, TMEM43, TMEM65, TMEM97, TMPO, TMT1A, TMTC3, TMUB1, TMUB2, TMX1, TMX2, TMX3, TMX4, TNKS, TNPO1, TNPO3, TNS3, TONSL, TOP1, TOP2A, TOR1AIP2, TP53BP1, TPI1, TPP2, TPR, TRA2A, TRAM1, TRAM2, TRAP1, TRIM25, TRIM28, TRIM41, TRIO, TRIP12, TRIP13, TRIQK, TRMT1L, TRPC4AP, TRRAP, TSC1, TSC2, TSC22D1, TSLIG3A, TSN, TSPAN3, TSR1, TTC27, TTC7A, TTI1, TTI2, TTLL12, TTN, TUBB, TUBGCP2, TUBGCP3, TUBGCP4, TUBGCP5, TUFM, TUSC3, TUT4, TWF1, TWF2, TXN, TXNDC12, TXNDC15, TXNRD1, TYK2, TYMS, U2SURP, UBA1, UBAC2, UBAP2, UBAP2L, UBE2D3, UBE2J1, UBE3B, UBE3C, UBE4A, UBE4B, UBR1, UBR2, UBR4, UBR5, UBXN4, UGGT1, UGP2, UGT8, UNC13D, UPF2, UQCC1, UQCRC2, URB1, URB2, USE1, USO1, USP14, USP22, USP24, USP30, USP34, USP38, USP39, USP42, USP5, USP6NL, USP7, USP9X, UTP18, UTP20, UTP4, UTP6, VAC14, VAMP2, VAMP3, VAMP7, VAMP8, VAPA, VAPB, VARS1, VARS2, VASN, VAT1, VCL, VCP, VDAC1, VDAC2, VDAC3, VEZT, VGLL3, VIM, VIRMA, VMA12, VMP1, VPS11, VPS13A, VPS26A, VPS29, VPS35, VPS35L, VPS50, VPS51, VPS52, VPS54, VRK2, VTI1A, VTI1B, WAC, WARS1, WASHC4, WASHC5, WDFY1, WDR1, WDR18, WDR24, WDR3, WDR33, WDR36, WDR43, WDR6, WDR75, WDR81, WDR83OS, WDR91, WFS1, WLS, XAB2, XPC, XPO1, XPO4, XPO5, XPO6, XPO7, XPOT, XRCC5, XRCC6, XRN1, XRN2, YARS1, YBX1, YIF1A, YIF1B, YIPF3, YIPF4, YIPF5, YKT6, YLPM1, YME1L1, YTHDC1, YWHAB, YWHAE, YWHAG, YWHAQ, YWHAZ, YY1, YY2, ZBTB24, ZC3HAV1, ZCCHC10, ZCCHC14, ZEB2, ZFC3H1, ZFP37, ZFP64, ZFPL1, ZFYVE27, ZIC2, ZIC5, ZKSCAN1, ZMPSTE24, ZMYND11, ZNF106, ZNF121, ZNF143, ZNF146, ZNF184, ZNF260, ZNF280C, ZNF281, ZNF317, ZNF318, ZNF319, ZNF320, ZNF331, ZNF384, ZNF425, ZNF451, ZNF552, ZNF572, ZNF574, ZNF598, ZNF609, ZNF629, ZNF638, ZNF644, ZNF646, ZNF652, ZNF655, ZNF664, ZNF691, ZNF696, ZNF766, ZNF768, ZNF8, ZNF800, ZNF836, ZNF845, ZNF865, ZSCAN21, ZSWIM8, ZW10, ZYG11B, ZZEF1

Column: mmc9.xlsx-SILAC_Abundance_Up-SILAC_sh1_Proteins_increased_in_abundance_used_for_Venn_Diagrams
Caption: Supplemental Table S3
Genes (31): ADARB1, AGRN, ARPC1A, CENPQ, CRABP1, CXADR, DENND2A, GAP43, GLUL, GNG2, GPC4, HTRA1, KIF18B, KLHDC3, MYL6B, NDRG2, PAIP1, PTGS2, RBP1, RGCC, SKA1, SLC14A1, SORBS2, SOWAHC, SYNGR3, TAPBP, TSPAN7, TUBB3, UCHL1, WLS, WNT5A

Column: mmc9.xlsx-LFQ_sh1_Abundance_Up-LFQ_sh1_Proteins_increased_in_abundance_used_for_Venn_Diagrams
Caption: Supplemental Table S3
Genes (8): C5orf15, COL3A1, CRABP1, CWC25, GAP43, KDELR2, POLR2L, WIPF1

Column: mmc9.xlsx-LFQ_sh2_Abundance_Up-LFQ_sh2_Proteins_increased_in_abundance_used_for_Venn_Diagrams
Caption: Supplemental Table S3
Genes (23): ALG11, AQP1, BPGM, CA5B, CCDC127, COL3A1, COL6A2, CRABP1, GNG5, GSTM1, KDELR2, LAMC1, LTBP3, MCUB, MYCBP, NELFB, NQO1, PDCD4, PDE4D, PEG10, PEX19, PI4KA, PRKAR2B

Column: mmc9.xlsx-SILAC_Abundance_Down-SILAC_sh1_Proteins_decreased_in_abundance_used_for_Venn_Diagrams
Caption: Supplemental Table S3
Genes (84): A2M, ABCB4, ACY3, ACYP2, ADAMTS1, ADGRE5, ANKIB1, ARHGAP18, ASRGL1, B4GALT1, BTBD7, CACNA2D1, CCN2, CD82, CGREF1, COL11A1, COL1A1, COL1A2, COL2A1, COL6A3, DCXR, DECR1, DEPTOR, DNMBP, EGFR, ENPP3, EPHX1, EPPK1, EYA4, FABP4, FLVCR1, GNPTG, GPR39, GPRC5A, GSTA1, GSTM2, IGFBP7, ITIH2, KCTD12, KIAA2013, LY6S, MGST3, MUSTN1, MYO18A, MYO1D, NFATC3, NT5E, OCIAD2, OXR1, PFKFB2, PHLDB2, PKD2, PLAT, PLIN4, PRSS3, PSCA, S100A16, SCRN3, SEMA3C, SERPINC1, SGCB, SGCD, SLC1A3, SLCO2A1, SOX2, SPRR1A, SRGAP1, SRXN1, STARD10, STOM, SUMF1, TBC1D2, THBS1, TLR2, TMCC2, TPD52L1, TSPAN8, UBE2D3, UBN2, UGT1A6, USP25, VNN1, WBP2, WNK4

Column: mmc9.xlsx-LFQ_sh1_Abundance_Down-LFQ_sh1_Proteins_decreased_in_abundance_used_for_Venn_Diagrams
Caption: Supplemental Table S3
Genes (18): ACTBL2, ALDH1A1, AQP1, ATP6AP1, CIAO3, HIGD1A, INTS13, KIAA1671, LAMTOR3, MRPS6, RNASEH2A, RNF213, RPL39, SLC2A1, STK10, TOR1B, TSLIG3B, TSPAN8

Column: mmc9.xlsx-LFQ_sh2_Abundance_Down-LFQ_sh2_Proteins_decreased_in_abundance_used_for_Venn_Diagrams
Caption: Supplemental Table S3
Genes (19): ALDH1A1, ANKS1A, ANXA10, DAZAP1, DCUN1D5, ELOVL1, JAGN1, MOSPD2, MRPS6, MTMR10, RABGGTB, RAP2C, RNASEH2A, SACK1H, TBC1D2, TSPAN8, UBE2C, VPS41, WDR62

Column: mmc9.xlsx-SILAC_diGly_Up-SILAC_sh1_Proteins_increased_in_ubiquitination_used_for_Venn_Diagrams
Caption: Supplemental Table S3
Genes (67): ABTB2, ACTN4, AHCTF1, AHCY, AHNAK, AKR1B1, ANXA6, ARIH1, ASAH1, CCT2, CDC16, CTTN, DCAKD, DLST, DZIP3, EFEMP1, FARP1, FBXW11, FLOT1, GPRASP3, GTF3C3, HNRNPM, HPS5, HSDL1, IFT56, INCENP, IPO7, ITM2A, LAMC1, LMNB1, MACROH2A1, MAN2C1, MBLAC2, MPRIP, MTREX, NDUFA8, NOL9, NONO, NUP155, PEG10, PEG3, PKM, PPID, PRPF8, PRPSAP1, PSMA4, PSMD12, PSMD5, PTGS2, RPS11, SET, SLC14A1, SNRNP70, SORBS2, SREBF2, STT3A, TUBB3, TUBB4B, UBE2S, UHRF1, USP9X, WIPI1, XPO1, XPO5, XRCC5, YWHAQ, ZMIZ1

Column: mmc9.xlsx-LFQ_sh2_diGly_Up-LFQ_sh2_Proteins_increased_in_ubiquitination_used_for_Venn_Diagrams
Caption: Supplemental Table S3
Genes (89): AIP, ALDOA, ANKH, ARCN1, ARNT, ATF3, CASP3, CDC37, CLASP1, COL6A2, COPA, CPNE1, CRABP1, CTTN, CYRIB, DDAH1, DDAH2, DDX21, DHX15, DNAJA1, ECSCR, ELP3, ENAH, EPRS1, FGFR1, GAP43, GARS1, GNS, H2AZ1, HERC2, HK1, HMGA2, HNRNPLL, HNRNPUL2, HSPA4, HSPA4L, HSPA5, IGF2BP2, JAK1, LAMC1, LMNA, LMNB1, LSM14B, MAT2A, MAVS, MPRIP, MXRA7, MYOF, NDUFAF3, NHERF1, NPM1, P3H1, P4HA1, PALM, PCBP2, PDIA4, PECR, PEG10, PHF10, PHGDH, PLEC, PPA1, PTGES3, RAD50, RANBP2, RNF187, ROCK1, S100A10, S100A4, SENP2, SEPTIN9, SF3A1, SGPL1, SLC14A1, SLC16A13, SRRM2, TBCB, TDRD1, TMEM119, TMX3, TOR1AIP1, UBE4B, UBFD1, UBTD1, USP14, USP47, VIM, VWA5A, YWHAQ

Column: mmc9.xlsx-SILAC_diGly_Down-SILAC_sh1_Proteins_decreased_in_ubiquitination_used_for_Venn_Diagrams
Caption: Supplemental Table S3
Genes (648): ABCC3, ABCC4, ABCD1, ABCD3, ABHD12, ACAA2, ACIN1, ACKR3, ACO1, ACSL4, ACTN4, ADAM10, ADAM9, ADCYAP1, ADGRA2, ADGRE5, ADGRG1, ADGRL1, ADRM1, AEBP1, AHNAK, AHNAK2, AIMP2, AKAP8, ALDH16A1, ALG3, AMFR, AMOTL1, ANKLE2, ANKRD13A, ANKRD40, ANO10, ANO6, ANTKMT, ANTXR1, ANTXR2, ANXA1, ANXA5, AP2A2, AP2B1, AP2M1, AP3D1, AP3S2, APBB2, APLP2, ARCN1, ARHGAP1, ARHGDIB, ARHGEF7, ARL5B, ARL6IP1, ARL6IP5, ARPC1B, ASB8, ASCC2, ASCC3, ASS1, ATL3, ATP11A, ATP13A1, ATP13A3, ATP2A2, ATP2B1, ATP5PO, ATP6AP1, ATP6V0A1, ATXN2L, BABAM2, BAG2, BAG6, BAIAP2, BET1, BIRC2, BIRC3, BMPR2, BSG, BZW1, CACNA1G, CADM1, CALD1, CAND1, CANX, CASK, CAST, CAV1, CAVIN1, CAVIN3, CBL, CBLB, CCDC77, CCT6A, CCT8, CCZ1, CD248, CD2AP, CD44, CD82, CD99L2, CDC50A, CENPB, CERS5, CETN3, CFAP36, CFDP1, CFL1, CHCHD5, CHM, CHMP4B, CHP1, CHPF, CHPF2, CHST14, CIB1, CISD1, CISD2, CKAP4, CLCC1, CLCN7, CLDN1, CLPTM1, CLTC, CNN2, CNOT12, COG1, COL1A1, COL6A1, COL6A2, COL6A3, COLEC12, COPA, COPE, COPZ1, COX14, CPNE3, CREBBP, CRIM1, CS, CSE1L, CTNNA1, CTNNB1, CTNND1, CTPS1, CTSA, CUL7, CYB5A, CYLD, CYP1B1, DAB2, DCAF1, DCBLD2, DDX19A, DENND4C, DHX9, DIABLO, DNAJA2, DNAJB11, DNMT1, DPH1, DTL, DVL2, DYNC1H1, ECPAS, EEF1A1, EFEMP1, EFNB1, EGFR, EHD1, EHD2, EIF2B1, EIF3A, EIF3C, EIF3E, EIF4B, EIF4G1, EMC2, EMC7, EPB41L2, EPHA2, EPHA7, EPN2, EPN3, EPS15, EPS15L1, ERGIC2, ERGIC3, ERLEC1, FAF2, FAR1, FAT1, FBN1, FBXO6, FCHO2, FKBP11, FKBP8, FLNA, FLNC, FN1, FUNDC1, FUNDC2, FYTTD1, FZD2, G3BP1, GATAD2A, GHDC, GJA1, GLUD1, GNAS, GNL2, GNL3L, GORASP2, GPNMB, GPR39, GPRC5A, GPRC5C, GRB10, H1-1, H1-2, H1-5, H3C2, HACD2, HAX1, HECTD1, HGS, HIP1, HLTF, HMOX1, HNRNPU, HNRNPUL1, HSD17B10, HSD17B11, HSD17B12, HSPA2, HSPA5, HSPD1, HSPE1, HSPG2, ID1, IDE, IDH3B, IDH3G, IFI30, IL6ST, INF2, INTS1, ITCH, ITGB5, ITM2B, ITM2C, ITPR3, JAM2, JUP, KIAA1328, KIDINS220, KIF2A, KIF2C, KLHL9, KPNA2, KRTCAP2, LAMB2, LAPTM4A, LARP1, LDLR, LDLRAD4, LEMD3, LGALS8, LIFR, LIG3, LMAN1, LMBRD2, LMO4, LMO7, LRP6, LRRC32, LSM12, LTBP3, LTN1, LY6S, MACO1, MAGED1, MAP4, MARCKS, MAVS, MCM5, MCU, MDFIC, MED14, MED29, MGME1, MGRN1, MGST3, MIB1, MIGA2, MINDY2, MINDY3, MIOS, MMGT1, MPDZ, MRC2, MTCL2, MTDH, MXRA8, MYBBP1A, MYH9, MYO10, MYO1E, MYO6, MYOF, NAA15, NAA50, NAP1L1, NAT9, NCKAP1, NDC1, NDN, NDUFB6, NEDD4, NEDD4L, NFX1, NGLY1, NIBAN1, NIPAL1, NNT, NOC2L, NOMO1, NOPCHAP1, NOTCH1, NPEPPS, NR1D1, NRP1, NRP2, NSFL1C, NUB1, NUDT9, OSMR, OSTC, OTUD5, OTULIN, OXR1, PALM, PAM, PARP1, PCDH17, PCDH18, PCDHB5, PCDHGB7, PCM1, PCNX3, PDCD6, PDCD6IP, PDE3B, PDE8A, PDGFRB, PDIA3, PDLIM7, PDRG1, PFDN2, PFDN5, PGM1, PGRMC1, PHF20L1, PHIP, PHKA2, PHLDB2, PI4KA, PICALM, PIEZO1, PIGQ, PIGS, PIGU, PJA1, PJA2, PKD2, PKP4, PLAA, PLBD2, PLD3, PLEC, PLIN2, PLPP1, PLPP3, PLS3, POLDIP3, POLE3, POLR2A, POM121, POR, PPIB, PPP1R12A, PPP3R1, PRKAA1, PRKAR1A, PRRC2C, PSMA1, PSMC1, PSMC3, PSMD1, PSMD11, PSMD12, PSMD13, PSMD4, PSMD6, PSMG1, PTBP1, PTPRF, PTTG1IP, PXN, RAB1A, RAB1B, RAB22A, RAB32, RAB3B, RAB5A, RAB5C, RABAC1, RABGEF1, RAD18, RAD23A, RAD23B, RARS1, RBCK1, RBMS2, RBMXL1, RBPMS, RDH11, REEP3, REEP5, RER1, RFC1, RHBDD3, RHEB, RND3, RNF13, RNF146, RNF19A, RNF31, RPA1, RPL10, RPL11, RPL14, RPL19, RPL21, RPL29, RPL30, RPL35, RPL36, RPL4, RPL5, RPL8, RPN1, RPS10, RPS12, RPS17, RPS19, RPS2, RPS20, RPS21, RPS27A, RPS3, RPS3A, RPS8, RRBP1, RRM2, RRP1, RTN4, RYBP, S100A4, S1PR3, SARAF, SART1, SAYSD1, SCAMP1, SCAMP3, SCARB1, SCD5, SCN7A, SDC2, SEC31A, SEC61A1, SEC63, SELENON, SEMA4B, SERBP1, SERPINH1, SF3B1, SGCB, SGCE, SH3GL1, SIN3B, SLC12A2, SLC12A6, SLC12A7, SLC16A1, SLC1A3, SLC1A5, SLC20A1, SLC24A3, SLC25A24, SLC25A3, SLC25A4, SLC29A1, SLC2A1, SLC30A6, SLC35A2, SLC38A4, SLC38A9, SLC39A3, SLC39A7, SLC3A2, SLC5A3, SLC6A17, SLC6A6, SLC7A1, SLC8A1, SLCO2A1, SLIRP, SLX4, SMAD3, SMARCC2, SMC5, SMIM14, SMIM29, SNAP47, SNRNP200, SNRPF, SNX17, SNX2, SNX3, SOAT1, SPART, SPRED1, SPRR1A, SPRY2, SPRY4, SPTAN1, SPTBN1, SPTLC1, SQSTM1, SREBF1, SRP54, SRPRA, SSBP1, SSR4, STAM2, STEAP1, STEAP2, STIM1, STOM, STT3A, STT3B, STX8, SYNPO, TAGLN2, TANK, TAX1BP1, TBC1D15, TBC1D5, TCEAL9, TEX10, THBD, THBS1, TIMM8B, TJP1, TLN1, TLN2, TM9SF3, TM9SF4, TMBIM6, TMCO1, TMED5, TMEM119, TMEM209, TMEM63A, TMEM64, TMEM87A, TMPO, TMX1, TMX2, TNKS, TOLLIP, TOM1, TOM1L2, TOP2B, TOR1AIP1, TRIM25, TRPC4AP, TSPO, TSTD2, TTC27, TXN, UBAC1, UBAP1, UBAP2L, UBC, UBE2D3, UBE2G2, UBE2J1, UBE2M, UBE2O, UBE3B, UBE3C, UBL4A, UBR4, UBR5, UBXN4, UBXN7, UGDH, UQCRC2, URB2, USP15, USP19, USP24, USP33, USP34, USP47, USP48, UTP3, UXT, VAMP5, VAPB, VASN, VAT1, VCP, VCPIP1, VDAC1, VEGFD, VPS36, VPS37A, VPS45, WBP2, WLS, WWP1, WWP2, XIAP, YARS1, YIPF1, YTHDF2, ZC2HC1A, ZC3H14, ZDHHC20, ZDHHC5, ZFAND6, ZFP36L2, ZFTRAF1, ZMPSTE24, ZNF146, ZNF207, ZYX, ZZEF1

Column: mmc9.xlsx-LFQ_sh2_diGly_Down-LFQ_sh2_Proteins_decreased_in_ubiquitination_used_for_Venn_Diagrams
Caption: Supplemental Table S3
Genes (160): ABHD13, ACLY, ACO1, ACTN4, ACTR2, ADRM1, AKAP1, ALDOA, ARFGEF2, ARHGAP1, ARPC5, ASCC2, ATL2, ATP1A1, BAG2, BAZ2A, BCAP31, BIRC2, BSG, C5orf15, CALR, CAPN6, CBX3, CC2D1B, CISD1, CISD2, CKAP5, CKS2, CMIP, COTL1, COX6B1, CUL7, CYB5B, DCAKD, DDB1, DDX21, DIABLO, DIP2B, DLG1, DNAJA1, DNAJC8, DNMT1, DYNC1H1, EIF3A, EIF3C, EIF3G, ELMOD2, ENY2, EPHA2, EPRS1, ERH, EXOSC6, FADS2, GCN1, GKAP1, GPS1, H3C1, HIP1, HMGCR, HMGN5, HNRNPU, HSPA4, HSPD1, HTRA2, IDE, IL4R, IRGM, KIF15, KLHL9, LBR, LGALS1, MAGOHB, MCM7, MFAP3L, MINDY3, MOSPD2, MSN, MYH9, MYO1E, NAA50, NIPAL1, NMRAL1, NT5C2, NUCLEOLIN, OBSL1, PABPC1, PCLAF, PCM1, PEG3, PKN2, PLEC, PLIN2, PLSCR1, PML, POR, PPIG, PPP2R1B, PRMT7, PRPF6, PSIP1, PSMB3, PSMD13, PSMD2, PSMD6, RAB10, RAB1B, RALA, RANBP2, RBSN, RDH11, RNF168, RPL14, RPL18, RPL24, RPS10, RPS20, RPS21, SAE1, SCD, SCP2, SF1, SF3A3, SHMT2, SLC12A7, SLC20A2, SLC25A5, SLC4A8, SLC6A6, SMARCAD1, SNRNP200, SOAT1, SOD2, SPAG5, SPTAN1, ST13, SUCLA2, SURF4, SYNCRIP, SYS1, TAX1BP1, TERF2, TEX10, TMEFF1, TNKS2, TOR1AIP2, TRAF2, TXN, TYMS, UBAC2, UBE2C, UBE2D3, UBE2V2, UBFD1, UBXN4, UBXN7, UHRF1, USP22, VAMP8, WNT5A, ZNF451

Column: mmc9.xlsx-Overlap_diGly_Down_sh1_2-Overlapping_hits_SILAC_sh1_and_LFQ_sh2_Proteins_decreased_in_ubiquitination_used_for_Venn_Diagrams
Caption: Supplemental Table S3
Genes (49): ACO1, ACTN4, ADRM1, ARHGAP1, ASCC2, BAG2, BIRC2, BSG, CISD1, CISD2, CUL7, DIABLO, DNMT1, DYNC1H1, EIF3A, EIF3C, EPHA2, HIP1, HNRNPU, HSPD1, IDE, KLHL9, MYH9, MYO1E, NAA50, NIPAL1, PCM1, PLEC, PLIN2, POR, PSMD13, PSMD6, RAB1B, RDH11, RPL14, RPS10, RPS20, RPS21, SLC12A7, SLC6A6, SNRNP200, SOAT1, SPTAN1, TAX1BP1, TEX10, TXN, UBE2D3, UBXN4, UBXN7

Column: mmc9.xlsx-UBE2D3_interactors-UBE2D3_interactors_used_for_Venn_Diagrams_from_MINT_STRING_UniProt_IntAct_BioGRID
Caption: Supplemental Table S3
Genes (263): AMBRA1, AMFR, ANAPC11, AREL1, ARF6, ARIH1, ARIH2, ARK2C, ATXN3, AURKB, BARD1, BFAR, BIRC2, BIRC3, BIRC7, BMI1, BRCA1, BRIX1, BTBD8, BTRC, CADPS2, CBL, CBLC, CDC34, CHFR, CNOT4, CSNK2A1, CUL2, CUL4B, DAPK3, DBN1, DCAF1, DCUN1D1, DTX1, DTX2, DTX3, DTX3L, DZIP3, ELAVL1, EPS15, ETAA1, F12, FBXL12, FBXL2, FBXO2, FBXO25, FBXO7, FBXW11, FBXW8, FOCAD, FZR1, GH1, GNB2, HDAC6, HECTD1, HECW1, HECW2, HERC1, HERC2, HLA-B, HNRNPH1, HSP90AB1, HSPA1A, HUWE1, IL1B, ISG15, ITCH, KAT2B, KDM1B, KITLG, LRRK2, LRSAM1, MAEA, MAP3K1, MAPT, MARCHF3, MARCHF5, MARCHF7, MARCHF8, MCM2, MDM2, MDM4, MEX3B, MEX3C, MGRN1, MIB1, MID1, MID2, MKRN1, MKRN3, MSL1, MSL2, MUL1, MYCBP2, MYLIP, NBR1, NEDD4, NEDD4L, NEDD8, NFKBIA, NHLRC1, NOSIP, NR2C2, OTUB1, PCGF1, PCGF2, PCGF3, PCGF5, PCGF6, PCNA, PDCD5, PELI1, PIH1D1, PJA1, PJA2, PLEKHA4, POLL, POLM, PRKAB1, PRKN, PRPF19, PTAR1, RABGEF1, RBCK1, RBX1, RCHY1, RELA, RFFL, RFWD3, RIGI, RING1, RLIM, RMND5B, RNF10, RNF103, RNF11, RNF111, RNF112, RNF113A, RNF114, RNF115, RNF122, RNF125, RNF126, RNF13, RNF130, RNF135, RNF14, RNF146, RNF150, RNF166, RNF167, RNF168, RNF181, RNF185, RNF19B, RNF2, RNF213, RNF216, RNF220, RNF25, RNF26, RNF31, RNF38, RNF4, RNF41, RNF43, RNF5, RNF7, RNF8, RNFT1, RPL28, RPLP1, RPS5, RPS6KA3, RSPRY1, SH3RF1, SIAH1, SIAH2, SMURF1, SMURF2, SQSTM1, STAM2, STAU1, STK25, STUB1, SYVN1, TAX1BP1, TERT, TMEM129, TNFAIP3, TOPORS, TP63, TRAF2, TRAF6, TRAIP, TRIM10, TRIM11, TRIM17, TRIM2, TRIM23, TRIM25, TRIM26, TRIM27, TRIM28, TRIM31, TRIM32, TRIM33, TRIM35, TRIM37, TRIM38, TRIM39, TRIM43, TRIM45, TRIM5, TRIM50, TRIM54, TRIM55, TRIM56, TRIM58, TRIM62, TRIM63, TRIM68, TRIM69, TRIM7, TRIM8, TUBA1A, UBA1, UBA3, UBA52, UBA6, UBASH3B, UBC, UBE2C, UBE2K, UBE2N, UBE2O, UBE2S, UBE2V1, UBE2V2, UBE3A, UBE3C, UBE4A, UBE4B, UBOX5, UBR5, UBTD1, UFL1, UFM1, UHRF1, UHRF2, USP7, UVSSA, VHL, WSB1, WWP1, WWP2, XIAP, XPNPEP1, ZNF598, ZNRF1, ZNRF2, ZNRF4

Column: mmc9.xlsx-TULIP2_hits-TULIP2_hits_no_MG321_and_MG312_combined
Caption: Supplemental Table S3
Genes (62): ADISSP, ANKRD28, AP5Z1, ARL8B, AURKB, BASP1, BLMH, BRAT1, CCT5, CCT6A, CD58, CDK1, CHAMP1, CLINT1, CTNNA1, DTX3L, EIF2S3, FAM76B, FARSA, H2AC14, H2AC6, H2AZ2, HLA-A, HLA-C, HNRNPM, HSPB1, INTS11, KPRP, LAMTOR1, MACROH2A1, MAP3K1, MGA, MRPL37, OFD1, OMA1, OSBPL10, PAM, PCM1, PCNA, PEG10, PLEC, POLR2B, PSMA5, PSMC2, RNPEP, RPS10, RPS20, RPS3, RPS7, RRM1, SGSM3, SLC38A1, SLC39A14, SQSTM1, STRIP2, SUMO3, TGM3, TRIQK, TXNDC15, USP5, ZNF598, ZSCAN26
